Paper: PMC9307901 (part 2 of 3)
Source: Rummagene, which extracts columns of genes from supplementary tables. Genes are given as human symbols even where the study used another organism, and not in the table's order.

Column: mmc2.xlsx-S5-LINC00571
Caption: Document S2. Data S1–S16
Genes (30): ANKDD1B, BAG3, C2orf76, CD58, CES1, DESI2, FAM234A, GANAB, GGPS1, HLA-DQA1, HYKK, KLRC4-KLRK1, LIN7C, MACC1, NUP210L, P3H1, PHF13, RFXAP, STEAP1B, TMEM182, TMEM86B, TPCN2, TTC8, UPF3A, USP45, VWCE, WDR5B, ZNF23, ZNF234, ZSCAN12

Column: mmc2.xlsx-S5-LINC01133
Caption: Document S2. Data S1–S16
Genes (291): ABCA8, ABCA9, ABI3BP, ACP3, ACSBG1, ACSM1, ADAM12, ADAMTS14, ADAMTS2, ADAMTS3, ADAMTS7, ADCY4, AHSP, AJAP1, AK8, AKAP19, ALAS2, ALOX12B, AMHR2, ANGPT2, ANKRD30B, APOE, ASIC4, ATF7IP2, ATP1B2, ATP7B, BCL6B, BMPER, BST1, C11orf21, C11orf87, CA1, CA4, CA5B, CASP10, CAVIN2, CCDC80, CCN2, CCRL2, CD200R1, CD34, CD36, CD7, CDH13, CETP, CFAP161, CFP, CHAD, CHD5, CHSY3, CLCN4, CMKLR2, CMTM5, COL1A1, COL1A2, COL20A1, COL25A1, COL3A1, COL5A3, COX6B2, CPA3, CRHBP, CRYAB, CRYBB2, CSF2RB, CTSW, CYP11A1, CYP2W1, DES, DHH, DLK1, DOK5, DPEP2, DPEP3, EBF2, ECM2, EFEMP1, EMX2, ENG, ENPP3, EPB42, EPHA5, EPOR, EPSTI1, ERG, ESPN, ESPNL, EXOC3L2, F2RL3, FAM117A, FAM124B, FAM20A, FBLN2, FBN1, FCER1A, FCER1G, FN3K, FOXC2, FOXS1, FPR1, FPR3, FUT1, GAB3, GABRE, GASK1B, GATA2, GATA5, GATD3, GBGT1, GCKR, GCSAML, GJA4, GOLGA8O, GP1BA, GP9, GPC5, GPR17, GPT, GRTP1, GTSF1, GYPA, HAS1, HBA1, HBA2, HBG1, HDC, HHIP, HHIPL1, HPGDS, HPSE2, HYAL3, IL33R, IL40, IRAK3, IRX1, ITGA2B, ITGAM, ITGBL1, ITLN1, IZUMO1, JAK2, KCNK17, KCNK2, KIF19, KIT, KLF1, KLRG1, KRT34, LCN10, LCN6, LGALS12, LGR6, LMO2, LOX, LOXL1, LOXL3, LRRC32, LSS, LTK, MEDAG, MFAP5, MFSD2B, MN1, MORC3, MOXD1, MPIG6B, MPL, MPP7, MS4A2, MS4A4E, MTSS1, MYCBPAP, MYCT1, MYL4, MYLK4, MYO16, MYOZ2, NFE2, NGF, NLRC3, NMNAT3, NMU, NOTCH3, NTN4, NTRK1, OR10Z1, OR2W3, OTOF, P2RX1, P2RX5, P2RY1, PADI4, PAPPA, PCDHGA12, PCOLCE2, PCP2, PCSK9, PDE6G, PECAM1, PI16, PIK3R6, PLA2G6, PLAC1, PLVAP, PNMT, PODNL1, POSTN, PRSS57, PSTPIP2, PTH2R, PTX3, PVALB, PWP2, RAB6B, RASGRP4, RBPMS2, RENBP, RGS18, RGS7BP, RGS9BP, RHCE, RHD, RIMS1, RNASE1, ROBO2, RYR3, SBSPON, SCARF1, SCART1, SCRG1, SERPINB2, SFRP5, SHANK3, SHISA7, SLA2, SLC12A6, SLC13A3, SLC16A9, SLC18A2, SLC2A14, SLC2A4, SLC40A1, SLC4A1, SLIT3, SMIM1, SMIM10, SOSTDC1, SPATC1L, SPOCK1, SPTA1, ST6GALNAC1, ST8SIA6, STAB1, STARD8, STAT4, STON2, SUCNR1, SULT1A2, TAC3, TAFA2, TAL1, TIE1, TIMP1, TIPE3, TLR4, TMEM88, TMIGD2, TNFRSF25, TNFSF13B, TNXB, TPSAB1, TPSB2, TPSD1, TRH, TRIB2, TSPAN32, TUBB1, U2AF1, UBASH3A, UBXN10, USP44, VASN, VSTM1, WSCD2, XK, ZFPM1, ZNF439, ZNF469, ZNF560, ZNF728, ZNF98

Column: mmc2.xlsx-S5-LINC01164
Caption: Document S2. Data S1–S16
Genes (2365): AAR2, AASDH, ABCB1, ABCB7, ABCC12, ABCE1, ABCF3, ABHD12, ABHD14A, ABL1, ABLIM2, ACAD10, ACBD4, ACBD6, ACIN1, ACLY, ACO2, ACOT4, ACOX3, ACTG1, ACTL6A, ACTR3, ACVR2A, ACVR2B, ACYP2, ADAM11, ADAMTS7, ADGRA3, ADH5, ADIRF, ADNP, ADNP2, ADPGK, ADRA1B, ADRB1, AFAP1, AFG2B, AGBL4, AGO1, AGO2, AGO4, AGPAT3, AGPAT5, AGPS, AGRN, AHCTF1, AIFM3, AIM2, AIMP2, AK5, AKAP8, AKIRIN2, AKR1A1, AKT1, AKT2, ALDH18A1, ALDH1B1, ALDH2, ALDOC, ALG6, ALG9, ALKBH1, ALMS1, ALYREF, AMBRA1, AMMECR1L, AMOTL1, AMZ2, ANAPC2, ANKFY1, ANKLE1, ANKLE2, ANKRD24, ANKRD34A, ANP32A, ANTXR1, ANTXR2, ANXA11, ANXA7, AP3M1, AP4S1, APAF1, APEX1, APH1A, APOL2, APPL2, AQP9, AQR, ARAF, ARAP2, ARF4, ARF6, ARFGAP3, ARFIP1, ARHGAP17, ARHGAP26, ARHGAP33, ARHGDIG, ARHGEF10L, ARHGEF3, ARHGEF4, ARHGEF40, ARID1A, ARID2, ARIH2, ARK2C, ARL5B, ARL6IP6, ARMCX6, ARPIN, ARRDC2, ASAP2, ASB7, ASS1, ASXL1, ASXL3, ATAD2B, ATAT1, ATF1, ATF6B, ATF7IP, ATG14, ATOSB, ATP11C, ATP13A1, ATP1B1, ATP2B2, ATP6V1B2, ATP6V1C1, ATP6V1D, ATP6V1E1, ATPAF1, ATPAF2, ATRIP, ATXN10, ATXN2, ATXN2L, AUTS2, AVPI1, AXIN1, AZGP1, B3GNT5, B4GAT1, BAALC, BACH1, BAG6, BAHD1, BATF3, BAZ1A, BAZ1B, BAZ2A, BCCIP, BCDIN3D, BCL10, BCL9, BCL9L, BCLAF1, BCOR, BCORL1, BECN1, BEND3, BEND6, BHLHE41, BICRA, BLMH, BMP1, BMP8A, BMPER, BMPR1A, BOC, BOD1, BRD1, BRD2, BRD3, BRD4, BRD7, BRD8, BRD9, BRIX1, BRME1, BROX, BRPF1, BRWD3, BTF3, BUB3, BUD13, BYSL, BZW1, BZW2, C11orf58, C12orf43, C12orf75, C14orf93, C18orf54, C19orf44, C1orf115, C2CD2L, C2orf68, C2orf80, C3orf38, C3orf80, C4orf46, C5orf63, C6orf136, C8orf33, C8orf58, CA11, CA4, CA7, CABLES1, CABP1, CACFD1, CACNA1H, CACNB2, CACNG3, CACNG4, CALM1, CALM3, CAMK1, CAMK1G, CAMK2A, CAMK2B, CAMK2G, CAMKK1, CAMKK2, CAMTA2, CANT1, CAPRIN1, CARD8, CARHSP1, CARM1, CARMIL2, CARMIL3, CARS2, CASK, CASP2, CASP3, CASP6, CAVIN4, CBFA2T2, CBFB, CBLB, CBX1, CBX3, CBX5, CBX7, CBX8, CC2D2A, CCAR1, CCDC112, CCDC117, CCDC120, CCDC14, CCDC142, CCDC15, CCDC174, CCDC177, CCDC25, CCDC28A, CCDC50, CCDC71, CCDC77, CCDC88C, CCDC97, CCK, CCKBR, CCNJ, CCNK, CCNT1, CCT2, CCT3, CCT5, CCT6A, CD24, CD276, CD2AP, CDAN1, CDC16, CDC37L1, CDC42, CDC42EP3, CDC5L, CDC7, CDC73, CDCA7, CDCA7L, CDH2, CDH24, CDIN1, CDK12, CDK13, CDK4, CDK5RAP2, CDK8, CDKAL1, CDKN2AIP, CDV3, CEBPZ, CECR2, CELF1, CEND1, CENPH, CENPO, CENPV, CEP128, CEP131, CEP135, CEP162, CEP164, CEP41, CEP44, CEP57, CEP78, CEP89, CFAP97, CFDP1, CHAD, CHAMP1, CHCHD10, CHCHD4, CHD8, CHERP, CHIC2, CHMP4B, CHN1, CHRM1, CHSY1, CHTF18, CHTOP, CIZ1, CKAP4, CKMT1A, CKMT1B, CKMT2, CLEC2D, CLEC2L, CLEC4G, CLHC1, CLK2, CLPTM1, CLPX, CLTCL1, CLU, CMTM3, CMTR2, CNNM1, CNOT10, CNOT2, CNOT3, CNOT6, CNOT8, CNOT9, CNRIP1, CNTLN, CNTNAP1, CNTRL, CNTROB, COBL, COG4, COIL, COL4A2, COL5A3, COLGALT1, COP1, COPB1, COPG2, COPS4, COPS7A, COPZ1, COQ10B, COQ2, COQ7, COQ8B, CORO6, COX10, COX14, COX6C, COX7A1, CPAP, CPLX1, CPLX3, CPNE3, CPNE6, CPSF1, CPSF7, CRAMP1, CREB1, CREB3L4, CREG2, CRMP1, CROCC, CRTC2, CRTC3, CRY1, CS, CSE1L, CSGALNACT2, CSK, CSNK1D, CSNK1E, CSNK1G1, CSNK2A1, CSNK2A2, CSRP2, CST3, CSTF2, CSTF3, CTBP2, CTCF, CTDP1, CTDSPL2, CTNNBIP1, CTPS2, CTR9, CTSB, CTSF, CTXN2, CTXN3, CUL4A, CUL7, CWC22, CWC25, CWC27, CXXC1, CXorf38, CYCS, CYFIP1, CYP46A1, CYS1, CYSTM1, DAB2IP, DARS1, DAZAP1, DBN1, DBR1, DCAF1, DCAF11, DCAF12, DCAF13, DCAF15, DCAF16, DCAF5, DCAF6, DCAF7, DCHS1, DCLRE1B, DCP1A, DCP1B, DCP2, DCTN1, DCX, DDAH2, DDIT3, DDN, DDX18, DDX19A, DDX19B, DDX20, DDX21, DDX23, DDX31, DDX39A, DDX46, DDX52, DDX55, DDX56, DDX6, DEDD, DENND5A, DENND6A, DERL2, DESI1, DESI2, DFFA, DGCR8, DGKA, DGKB, DGKD, DGKZ, DHFR2, DHRS13, DHRS7C, DHTKD1, DHX15, DHX16, DHX35, DHX40, DHX57, DHX58, DHX9, DIDO1, DIPK1A, DIS3L2, DKC1, DLGAP1, DLL1, DLST, DMTN, DNAAF2, DNAJC14, DNAJC19, DNAJC9, DNALI1, DNASE1, DNMT1, DNMT3A, DNMT3B, DOC2A, DOCK7, DOLPP1, DONSON, DOT1L, DPF2, DPH5, DPP3, DPY19L3, DPYSL3, DPYSL4, DPYSL5, DR1, DRAXIN, DROSHA, DSCC1, DTX4, DUSP11, DUSP12, DUSP18, DUSP3, DVL2, DVL3, DYNC2I2, DYNC2LI1, DYNLT1, DYNLT3, DYRK2, E2F5, EBAG9, ECD, EDC3, EDC4, EDEM1, EEF1A1, EFL1, EFNA2, EFNB1, EFR3A, EFTUD2, EHD3, EHMT1, EIF1AD, EIF2S3, EIF3D, EIF3E, EIF3F, EIF3H, EIF3L, EIF4A1, EIF4A3, EIF4E1B, EIF4EBP1, EIF4EBP2, EIF4G2, ELAVL1, ELF2, ELL, ELMOD2, ELOA, EMC3, EMC8, EMSY, ENAH, ENPP5, ENTR1, EP400, EPB41L5, EPC1, EPHB1, EPHB2, EPHX4, ERCC3, ERCC8, ERH, ERI1, ERLIN1, ETAA1, ETNPPL, ETS2, EWSR1, EXOG, EXOSC10, EXOSC2, EXOSC8, EXTL1, EYA3, EZH2, F2R, FAAP100, FABP3, FADS1, FADS2, FADS6, FAF1, FAF2, FAIM2, FAM110A, FAM114A2, FAM117B, FAM149B1, FAM161A, FAM162A, FAM163B, FAM167B, FAM174A, FAM193A, FAM227A, FAM234A, FANCC, FANCE, FANCF, FANCG, FBL, FBLN1, FBN3, FBRS, FBXL12, FBXL16, FBXO2, FBXO38, FBXO40, FBXO42, FBXO44, FBXO46, FBXW8, FCF1, FCHSD2, FEM1A, FGD1, FGD4, FGF12, FGFBP3, FHIP1B, FIGNL1, FIP1L1, FKBP15, FKBP7, FLVCR1, FMNL1, FNBP1L, FNTA, FOXK2, FRMPD2, FSAF1, FSBP, FSCN1, FTSJ3, FUBP1, FUBP3, FUNDC2, FUS, FXR1, G2E3, GABARAPL1, GABBR2, GABPA, GABPB1, GABRA1, GABRA4, GABRB2, GABRD, GAL3ST4, GALNT1, GALNT9, GALNTL5, GAR1, GART, GATAD2A, GATB, GATC, GBA1, GBF1, GCN1, GCNT2, GDA, GDAP2, GDF11, GDI2, GEMIN2, GEMIN4, GEMIN5, GEMIN8, GGH, GHITM, GID8, GJC1, GLA, GLOD4, GLRB, GLRX3, GLS2, GLT8D1, GMEB1, GMEB2, GMIP, GNA13, GNA15, GNAI3, GNG13, GNL2, GNL3, GNL3L, GNPAT, GOLGA1, GOLM1, GOLPH3, GOSR1, GOSR2, GOT1, GPAT4, GPBP1, GPC2, GPN1, GPR107, GPR150, GPR153, GPR155, GPR158, GPR161, GPR173, GPR37L1, GPR61, GPRIN2, GPX7, GRAMD1A, GRIN2A, GRIP1, GRPEL1, GTF2E1, GTF2F2, GTF2H2C, GTF2H3, GTF2IRD1, GTF3C1, GTF3C2, GTPBP1, GTPBP2, GTPBP3, GUCD1, GUK1, GUSB, H1-0, H1-10, H2AZ2, H3-3A, HABP4, HADH, HAGH, HAPLN4, HARS2, HAUS1, HAUS2, HAUS3, HAUS4, HAUS5, HAUS6, HAUS8, HCCS, HCFC1, HCN1, HCN2, HDAC1, HDAC2, HDAC3, HDAC6, HDGF, HDHD5, HEATR3, HEATR6, HEMK1, HEMK2, HERPUD2, HGH1, HHATL, HIGD1B, HINFP, HIP1, HLF, HM13, HMGB1, HMGB3, HMGN1, HMGN2, HMGN4, HMGXB3, HMGXB4, HMOX2, HNRNPA0, HNRNPA1, HNRNPA1L3, HNRNPA2B1, HNRNPA3, HNRNPAB, HNRNPC, HNRNPD, HNRNPDL, HNRNPF, HNRNPH1, HNRNPH3, HNRNPK, HNRNPL, HNRNPLL, HNRNPM, HNRNPR, HNRNPU, HNRNPUL1, HOPX, HP1BP3, HPCA, HPRT1, HPS4, HR, HRH2, HSD11B1, HSF2, HSPA14, HSPB8, HTATIP2, HTATSF1, HTR2A, HTR5A, HTRA1, HYAL2, IBA57, ICA1, ICAM5, ICE2, IDH1, IDH2, IDH3A, IFT140, IFT52, IFT70A, IFT81, IFT88, IGF2BP2, IGFBP2, IGIP, IGSF3, IGSF9, IKBIP, IKBKB, IL17D, IL17RD, IL36R, ILF2, ILF3, ILKAP, IMP4, IMPDH2, ING1, ING3, INO80E, INTS12, INTS2, INTS4, INTS6L, INTS7, INTS8, INTS9, IP6K2, IPCEF1, IPO9, IQCB1, IQSEC2, IQSEC3, IRAK1BP1, IRF2BP2, IRS1, ISCA1, ISCU, ISG20L2, ISLR2, IST1, ISYNA1, ITM2B, ITM2C, ITPKA, ITPRIPL1, IVNS1ABP, IWS1, JADE2, JADE3, JAKMIP1, JARID2, JPT1, JPT2, JRK, KANSL2, KANSL3, KARS1, KAT6A, KAT6B, KATNA1, KCNA2, KCNAB1, KCNAB2, KCNB1, KCNC2, KCNF1, KCNIP2, KCNIP3, KCNJ3, KCNJ9, KCNK1, KCNK4, KCNQ5, KCNS1, KCNT1, KCNV1, KCTD15, KCTD18, KCTD5, KDELR1, KDELR2, KDM1A, KDM2B, KDM3B, KDM4A, KDM4B, KDM5A, KDM5B, KDM6A, KDM6B, KHDRBS1, KHSRP, KIAA0513, KIAA0586, KIAA0753, KIF21B, KIF22, KIF26A, KIF27, KIF7, KIRREL1, KLF7, KLF9, KLHL23, KLHL25, KLK5, KLK7, KMT2B, KMT5B, KNDC1, KPNA6, KRCC1, KRT5, LARP4B, LARS1, LATS1, LBR, LCLAT1, LCMT2, LCNL1, LCOR, LCORL, LDAH, LDHD, LDLR, LDLRAD3, LEMD1, LGI3, LGI4, LIG1, LIMD1, LIMK2, LIN54, LIN9, LIX1L, LMAN2L, LMNB1, LMNB2, LPAR2, LRCH1, LRCH2, LRP5, LRP6, LRR1, LRRC17, LRRC2, LRRC3, LRRC37B, LRRC42, LRRC55, LRRC59, LRRC61, LRRCC1, LRRK2, LSM14A, LSM14B, LSM5, LSM8, LY6E, LYAR, LYNX1, LYPD5, LYRM9, LYSMD2, LZTS3, MACROH2A1, MACROH2A2, MAD2L2, MADD, MAFG, MAGOHB, MAL2, MAML1, MAML3, MAN1C1, MAN2B1, MAOB, MAP1A, MAP1LC3B, MAP2K1, MAP2K6, MAP3K5, MAP4K2, MAPK1, MAPK1IP1L, MAPK3, MAPK7, MAPKAPK5, MAPRE1, MARCHF2, MARCHF5, MARCKS, MASP1, MAST3, MATK, MAU2, MAZ, MBD1, MBD6, MBNL2, MBTD1, MBTPS1, MCHR1, MCHR2, MCL1, MCM3AP, MCM7, MCMBP, MCPH1, MDM4, ME1, MEAK7, MED1, MED12, MED14, MED20, MED22, MED24, MED25, MED28, MED29, MED9, MEGF6, MEIS2, MEN1, METAP2, METTL14, METTL16, METTL2A, METTL2B, METTL3, METTL6, METTL9, MEX3A, MEX3B, MEX3C, MEX3D, MFAP1, MFSD6, MGAT2, MGLL, MICAL2, MICOS10, MID1, MIDN, MIER2, MIER3, MIMS1, MINK1, MINPP1, MIOS, MIS12, MKRN1, MKS1, MKX, MLH1, MLLT10, MLXIPL, MMP15, MMP24OS, MN1, MOB3A, MOCS2, MORC2, MPC2, MPP1, MPP3, MPZL1, MRFAP1, MRGBP, MRO, MRPL3, MRPL35, MRPL44, MRPS16, MSANTD2, MSANTD3, MSC, MSH6, MSI1, MSL1, MSL2, MT-CO2, MT-ND2, MT3, MTA1, MTA2, MTCL2, MTF2, MTFR1, MTHFSD, MTNAP1, MTPAP, MTREX, MTSS1, MYADML2, MYB, MYBPC1, MYCL, MYCN, MYD88, MYPOP, N4BP2, N4BP2L1, NAA15, NAA16, NAA40, NADK, NAGA, NAGLU, NAGPA, NALF2, NANP, NAP1L2, NAPB, NARS2, NASP, NATD1, NBL1, NBPF15, NBPF9, NCBP1, NCBP2, NCBP3, NCDN, NCEH1, NCK1, NCKAP5, NCKIPSD, NCOA5, NCOA7, NDEL1, NDFIP2, NDRG2, NDRG3, NDUFAF4, NECAB1, NEFH, NEK4, NELFA, NELFCD, NFATC2IP, NFATC3, NFE2L1, NFRKB, NFYC, NGDN, NGEF, NHLRC2, NIM1K, NINL, NIPBL, NKAIN1, NKAPD1, NKIRAS1, NKIRAS2, NLGN2, NME6, NMT1, NOA1, NOC2L, NOC3L, NOL11, NOL4L, NOL8, NONO, NOP9, NPM2, NPTN, NR3C1, NR3C2, NRAS, NREP, NRF1, NRM, NRSN2, NSD1, NSD2, NSL1, NSMCE4A, NSUN7, NT5DC2, NTSR2, NUCB2, NUCLEOLIN, NUDT18, NUDT19, NUDT9, NUFIP1, NUP107, NUP133, NUP153, NUP160, NUP188, NUP214, NUP35, NUP43, NUP54, NUP58, NUP62, NUP85, NUP88, NVL, NXN, NXT1, NYNRIN, OAT, OCIAD1, ODC1, ODF2, OGDHL, OGG1, OMG, OPN3, ORC2, OSBPL11, OSGEPL1, OSTF1, OTUD5, OTULIN, OXR1, OXSR1, P2RX6, P3H1, PA2G4, PABPC4, PACSIN1, PAFAH1B3, PAIP1, PAK2, PALB2, PAMR1, PAN3, PANK1, PAPOLA, PARD3B, PARD6B, PARD6G, PARG, PARP1, PARP11, PARP16, PARP3, PASK, PATL1, PATZ1, PAX6, PAXBP1, PAXIP1, PBDC1, PBRM1, PBX4, PCBP1, PCBP2, PCDHB15, PCDHB7, PCGF2, PCGF3, PCID2, PCNX3, PCNX4, PDCD11, PDCD2, PDCD4, PDCL, PDE6H, PDE7A, PDE8B, PDE9A, PDHX, PDIA4, PDK3, PDS5A, PDSS1, PDSS2, PEBP1, PEBP4, PELI1, PELI2, PELI3, PELO, PEX1, PEX13, PFKFB4, PGD, PGGT1B, PHACTR4, PHAX, PHB2, PHC1, PHC2, PHF12, PHF13, PHF2, PHF21A, PHF21B, PHF24, PHF5A, PHF6, PHF8, PHIP, PHRF1, PHYHIP, PIBF1, PIGA, PIGC, PIGU, PIK3R3, PIM1, PINK1, PINLYP, PIP4K2C, PIP5K1A, PITPNA, PJA1, PKN2, PKNOX1, PLA2G4C, PLEKHA2, PLEKHA7, PLEKHA8, PLEKHG2, PLEKHG4B, PLXNA3, PLXNB2, PM20D2, PMS1, PNKD, PNN, PNPLA5, PNPO, POC5, PODXL, POFUT1, POFUT2, POFUT4, POGLUT1, POGLUT2, POLD2, POLDIP3, POLE, POLH, POLI, POLR1A, POLR1D, POLR1H, POLR2D, POLR2G, POLR3C, POLR3D, POP1, POP4, POPDC3, PPIL2, PPIL4, PPM1D, PPM1G, PPM1H, PPP1CC, PPP1R15B, PPP1R16B, PPP1R18, PPP1R3F, PPP1R8, PPP2R2C, PPP4C, PPP4R1, PPP4R2, PPP4R3A, PPP6R3, PPRC1, PPT1, PRDM15, PRIM1, PRIM2, PRIMPOL, PRKACA, PRKAR1B, PRKAR2A, PRKCD, PRKCG, PRKCZ, PRKN, PRKRA, PRKX, PRMT1, PRMT8, PRNP, PRORP, PROSER1, PRP4K, PRPF38A, PRPF38B, PRPF4, PRPF40A, PRPSAP1, PRPSAP2, PRR13, PRRC1, PRSS3, PRUNE2, PSKH1, PSMC3IP, PSMD11, PSMD3, PSMD8, PSMF1, PSPC1, PSPH, PTBP2, PTBP3, PTCD1, PTGS2, PTK2B, PTK7, PTMA, PTPN12, PTPN21, PTPRN, PUM3, PVALB, PWP1, PWWP2A, PWWP3B, PXDN, PYCR1, QARS1, QNG1, QRICH1, QRSL1, QSER1, QSOX2, R3HCC1L, RAB37, RAB40B, RAB8B, RACK1, RAD21, RAD54L2, RAE1, RAF1, RAI1, RAI14, RALB, RALGPS2, RALY, RAMP1, RANBP10, RANBP17, RAP1B, RAP1GAP, RAPGEF4, RARS1, RARS2, RASAL1, RASGEF1A, RASGRF1, RASGRF2, RAVER1, RBBP4, RBBP9, RBFA, RBL1, RBM10, RBM12, RBM12B, RBM14, RBM15B, RBM17, RBM22, RBM26, RBM27, RBM28, RBM3, RBM39, RBM45, RBM7, RBM8A, RBMX, RBMX2, RBP4, RCC1, RCL1, RCOR1, RCOR2, REC8, RECQL, RECQL4, REEP5, RELA, REPIN1, REPS2, RETREG3, REV1, REXO4, RFC2, RFC4, RFPL2, RFT1, RFX1, RFX3, RFX7, RFXAP, RGN, RGS4, RGS5, RHBDL1, RHNO1, RHOBTB2, RILP, RIOK1, RIOK2, RIPPLY2, RIT1, RMI1, RMP64, RND3, RNF10, RNF114, RNF122, RNF138, RNF14, RNF145, RNF185, RNF2, RNF20, RNF4, RNF40, RNF44, RNPEP, ROBO1, ROCK1, RP2, RPAP1, RPH3A, RPIA, RPL10, RPL14, RPL15, RPL28, RPL3, RPL30, RPL4, RPL5, RPL6, RPL7A, RPLP0, RPN1, RPN2, RPS13, RPS15A, RPS3, RPS3A, RPS6KA4, RPS7, RPSA, RPUSD3, RPUSD4, RRAS2, RRM1, RRP15, RRP1B, RSBN1, RSBN1L, RSPRY1, RSRC2, RTTN, RUFY1, RUVBL1, RXFP1, RXYLT1, RYK, RYR1, S100A1, S100PBP, SAAL1, SAFB, SAMD1, SAMD12, SAP18, SAR1A, SARM1, SART3, SAYSD1, SBK1, SCAF4, SCAF8, SCLT1, SCML2, SCN1B, SCN2B, SCN4B, SCPEP1, SCRG1, SCRIB, SCRT2, SDCBP2, SDE2, SDK1, SDR16C5, SEC11A, SEC13, SEC14L2, SEC14L5, SEC16B, SEC22C, SEC24C, SEC61A1, SECISBP2, SELENOM, SELENON, SEMA3F, SENP1, SENP6, SENP7, SEPHS1, SEPHS2, SEPTIN10, SERBP1, SERGEF, SERINC2, SERINC3, SERPINI1, SET, SETBP1, SETD1A, SETD1B, SETD3, SETD4, SETD5, SETDB1, SF1, SF3A1, SF3A2, SF3B1, SF3B3, SF3B6, SFMBT1, SFPQ, SFSWAP, SFT2D3, SFXN4, SGPL1, SGPP2, SH2B2, SH2D5, SH3BP2, SH3BP4, SH3PXD2B, SHFL, SHISA4, SIAE, SIAH1, SIGMAR1, SIMC1, SIN3A, SIRPA, SIRT1, SKA2, SLAIN2, SLC10A7, SLC14A1, SLC15A4, SLC16A9, SLC22A9, SLC25A1, SLC25A15, SLC25A17, SLC25A18, SLC25A23, SLC25A4, SLC25A45, SLC27A5, SLC30A6, SLC37A4, SLC38A12, SLC39A6, SLC39A7, SLC39A9, SLC46A3, SLC4A1AP, SLC4A7, SLC60A1, SLC67A2, SLC6A12, SLC6A17, SLC7A1, SLCO5A1, SLTM, SLU7, SLX4IP, SMAD1, SMAD4, SMAD5, SMARCA4, SMARCAD1, SMARCAL1, SMARCB1, SMARCD1, SMARCE1, SMC1A, SMC3, SMC5, SMCHD1, SMIM10L2A, SMIM10L2B, SMIM24, SMIM43, SMPD4, SMPX, SMU1, SMURF2, SNAP25, SNAP47, SNAPC1, SNCA, SNCAIP, SNCG, SNRNP200, SNRNP40, SNRNP48, SNRPA, SNRPD1, SNRPF, SNTA1, SNW1, SNX10, SNX12, SNX6, SOCS4, SON, SOWAHA, SOWAHB, SOX1, SOX11, SOX12, SOX4, SP3, SP4, SPARCL1, SPAST, SPATA2, SPDL1, SPECC1L, SPG11, SPIN4, SPNS1, SPPL2A, SPRTN, SPRYD3, SPRYD7, SPTSSB, SQLE, SQSTM1, SRC, SREK1, SRGAP2, SRP72, SRPK1, SRR, SRRM1, SRRT, SRSF1, SRSF10, SRSF12, SRSF2, SRSF3, SRSF4, SRSF7, SRSF9, SS18, SSR2, SSRP1, SSTR3, ST6GAL2, ST7L, ST8SIA2, STAC2, STAG1, STARD3NL, STARD7, STAT4, STAU1, STEAP2, STK38, STMP1, STON1, STRN3, STRN4, STT3A, STX1A, STX2, STXBP4, SUCO, SUDS3, SUFU, SULT4A1, SUMO2, SUPT20H, SUPT3H, SURF6, SUZ12, SV2B, SVIL, SYCE1, SYN1, SYN2, SYNCRIP, SYNE2, SYNGR1, SYNGR3, SYNM, SYNPR, SYP, SYS1, SYT12, SYTL2, SZRD1, TADA1, TAF15, TAF1A, TAF2, TAF3, TAF5, TAF5L, TAF6L, TAF7, TANGO2, TARBP2, TARDBP, TARS1, TBC1D16, TBC1D22B, TBC1D31, TBCD, TBCE, TBL2, TBP, TCAIM, TCEA1, TCEAL5, TCEAL6, TCEANC2, TCERG1, TCF12, TCF3, TCP1, TCTA, TDG, TEF, TEKT2, TELO2, TENT2, TENT4A, TESC, TET3, TEX10, TEX261, TEX29, TFAM, TFAP4, TFCP2, TFDP1, TFG, TGFBR1, TGFBR3L, TGS1, THADA, THAP12, THG1L, THOC2, THOC7, THRAP3, THRB, THUMPD3, THY1, TIA1, TIFA, TIGD1, TIGD2, TIMM17A, TIPE3, TIPIN, TLCD3A, TLCD4, TLE1, TLE3, TLK2, TM6SF1, TM9SF1, TMCO1, TMCO6, TMEM106C, TMEM128, TMEM130, TMEM131L, TMEM138, TMEM168, TMEM169, TMEM201, TMEM205, TMEM216, TMEM218, TMEM38A, TMEM39A, TMEM39B, TMEM68, TMPO, TMSB15A, TMX1, TNFSF12, TNNC2, TNPO1, TNPO3, TNRC18, TOLLIP, TOM1, TOM1L2, TOP1, TOP2B, TOP3A, TOP3B, TOX3, TP53, TP53BP1, TP53I11, TP53I3, TP53INP1, TP53RK, TPD52, TPMT, TPP2, TPPP, TPR, TRA2B, TRAF4, TRAF7, TRAFD1, TRAPPC6B, TRDMT1, TRIM13, TRIM16, TRIM24, TRIM28, TRIM45, TRIOBP, TRIP4, TRIT1, TRMT5, TRMT61B, TRPC4AP, TRPM2, TRRAP, TSC22D2, TSG101, TSKU, TSN, TSPAN18, TSPAN2, TSPAN4, TSPAN7, TSPYL1, TSPYL2, TSR1, TSR2, TSTD2, TTC17, TTC23, TTC27, TTC31, TTC5, TTF1, TTI1, TTI2, TTYH3, TUBA4A, TUBB, TUBB2B, TUBB3, TUBG2, TUBGCP2, TUSC2, TUT4, TWNK, TXLNA, TYRO3, TYW1, U2AF2, U2SURP, UBA2, UBAP2, UBE2A, UBE2G1, UBE2I, UBE2J1, UBE2R2, UBIAD1, UBQLN4, UBTD2, UBTF, UBXN2A, UCK2, UCP2, UFD1, UHRF2, UIMC1, UMPS, UNC80, UNG, UNK, UPF3B, UQCC1, URB2, USP1, USP10, USP13, USP2, USP21, USP3, USP30, USP37, USP39, USP4, USP42, USP49, USP6NL, UTP11, UTP15, UTP6, VAC14, VAMP1, VAMP2, VANGL2, VARS1, VARS2, VASH1, VASH2, VAT1, VAV2, VCAN, VCF1, VEZF1, VIM, VIP, VIPR1, VIRMA, VMA12, VMA21, VPS16, VPS54, VPS72, VSNL1, VTI1B, VWA5B2, WAPL, WBP11, WBP1L, WBP2, WDCP, WDFY2, WDR27, WDR3, WDR33, WDR43, WDR5, WDR55, WDR59, WDR5B, WDR6, WDR70, WDR73, WDR76, WDR77, WDR90, WEE1, WIZ, WNK3, WRAP53, WRN, WTAP, WWC3, WWP2, XK, XKR7, XPNPEP1, XPO1, XPO5, XPO6, XRCC1, XRCC5, XRN2, XXYLT1, YAE1, YBX1, YEATS4, YES1, YIPF3, YPEL3, YPEL4, YPEL5, YTHDF1, YTHDF2, YWHAB, YWHAE, YWHAH, YWHAQ, YY1, YY1AP1, ZBED4, ZBED5, ZBTB10, ZBTB14, ZBTB2, ZBTB26, ZBTB35, ZBTB39, ZBTB4, ZBTB40, ZBTB5, ZBTB7A, ZBTB8A, ZC3H10, ZC3H14, ZC3H18, ZC3H4, ZC3H7A, ZC3HC1, ZC4H2, ZCCHC17, ZCCHC3, ZCCHC4, ZCCHC7, ZCCHC8, ZDHHC3, ZDHHC6, ZFAND3, ZFAND4, ZFP30, ZFP37, ZFP62, ZFP64, ZFP69, ZFP82, ZFTA, ZFX, ZFYVE28, ZIK1, ZKSCAN2, ZKSCAN3, ZKSCAN4, ZKSCAN5, ZKSCAN7, ZMAT2, ZMIZ1, ZMYM1, ZMYM4, ZMYM5, ZMYND19, ZNF101, ZNF107, ZNF117, ZNF121, ZNF134, ZNF136, ZNF140, ZNF141, ZNF143, ZNF146, ZNF155, ZNF16, ZNF180, ZNF19, ZNF195, ZNF197, ZNF202, ZNF207, ZNF212, ZNF214, ZNF217, ZNF22, ZNF227, ZNF229, ZNF232, ZNF250, ZNF253, ZNF260, ZNF263, ZNF268, ZNF274, ZNF28, ZNF280C, ZNF282, ZNF285, ZNF3, ZNF300, ZNF317, ZNF319, ZNF320, ZNF326, ZNF329, ZNF334, ZNF343, ZNF345, ZNF346, ZNF354C, ZNF362, ZNF365, ZNF367, ZNF384, ZNF395, ZNF418, ZNF423, ZNF426, ZNF430, ZNF431, ZNF432, ZNF433, ZNF439, ZNF440, ZNF443, ZNF445, ZNF462, ZNF473, ZNF48, ZNF480, ZNF483, ZNF486, ZNF490, ZNF491, ZNF496, ZNF497, ZNF501, ZNF502, ZNF507, ZNF512, ZNF518A, ZNF518B, ZNF527, ZNF530, ZNF532, ZNF548, ZNF549, ZNF550, ZNF555, ZNF558, ZNF559, ZNF561, ZNF562, ZNF567, ZNF572, ZNF578, ZNF581, ZNF586, ZNF587B, ZNF589, ZNF592, ZNF598, ZNF599, ZNF606, ZNF609, ZNF610, ZNF613, ZNF616, ZNF620, ZNF624, ZNF627, ZNF629, ZNF644, ZNF646, ZNF649, ZNF660, ZNF662, ZNF664, ZNF669, ZNF670, ZNF672, ZNF677, ZNF678, ZNF682, ZNF687, ZNF689, ZNF69, ZNF691, ZNF695, ZNF696, ZNF697, ZNF700, ZNF71, ZNF710, ZNF726, ZNF736, ZNF737, ZNF738, ZNF74, ZNF740, ZNF761, ZNF764, ZNF765, ZNF766, ZNF768, ZNF772, ZNF776, ZNF813, ZNF814, ZNF829, ZNF836, ZNF845, ZNF862, ZNF879, ZNF880, ZNF92, ZNF93, ZNG1B, ZNRF1, ZSCAN2, ZSCAN25, ZSCAN29, ZSCAN30, ZSCAN9, ZSWIM1, ZSWIM4, ZSWIM5, ZWILCH

Column: mmc2.xlsx-S5-LINC01166
Caption: Document S2. Data S1–S16
Genes (1084): ABCD4, ABHD17A, ABL2, ACAD8, ACAP3, ACP6, ACSF3, ACTA1, ADAMTS13, ADAMTS6, ADARB1, ADAT2, ADHFE1, ADM5, AGAP4, AGAP5, AGAP6, AGAP9, AGBL3, AGO1, AGO2, AGO3, AGPAT4, AMDHD2, AMH, ANAPC13, ANAPC2, ANKRD10, ANKRD11, ANKRD49, ANKRD63, ANKS3, ANKS6, ANKZF1, AP1G2, AP5B1, AP5Z1, APBB3, APOL2, AR, ARFRP1, ARGLU1, ARK2C, ARRDC1, ASB1, ASPSCR1, ASXL2, ATG12, ATG14, ATG16L2, ATM, ATOSA, ATXN1, ATXN1L, AURKC, BBIP1, BCL11A, BCL2L11, BEGAIN, BEND4, BEND7, BGLAP, BMP2K, BNC2, BRAF, BRD9, BRME1, BRWD1, BSDC1, BTBD8, BTN3A3, BTNL9, C14orf132, C15orf40, C18orf32, C1QTNF3, C1S, C1orf159, C1orf21, C1orf216, C1orf50, C21orf58, C22orf39, C2orf66, C2orf68, C5orf63, C9orf72, CA5B, CACNB4, CACNG8, CALML4, CAPN10, CAPN15, CAPRIN2, CAPS, CAPS2, CARF, CBS, CBX6, CBX7, CCDC136, CCDC14, CCDC150, CCDC183, CCDC40, CCDC57, CCDC66, CCDC82, CCDC93, CCND2, CCNH, CCNL1, CCNL2, CCNT2, CDH26, CDHR3, CDK10, CDK5RAP3, CEACAM19, CEBPZOS, CECR2, CELF1, CENATAC, CENPK, CEP43, CEP44, CEP95, CEP97, CES3, CFAP410, CFAP44, CFP, CHD2, CHIC1, CHN2, CHTOP, CIC, CIMAP1D, CKMT1B, CKS1B, CLASRP, CLBA1, CLCN6, CLDN15, CLIP3, CLIP4, CLK1, CLK3, CLK4, CLOCK, CLTCL1, CMTM7, CMTR2, CNTF, COA5, COG8, COL27A1, COLEC11, COLQ, COQ4, CORO6, COX7A2, CPLX1, CPNE7, CPSF4, CRABP2, CRAMP1, CREB5, CREBRF, CREBZF, CROCC, CRTC1, CRYBB3, CRYGS, CRYZL1, CSAD, CSPP1, CSRNP3, CT55, CTSK, CYP2D6, CYP2E1, CYTH1, D2HGDH, DACH2, DBF4B, DBI, DBNDD2, DCAF16, DCAF8, DCUN1D2, DDHD1, DDX11, DDX17, DDX51, DDX55, DENND1B, DENND4B, DGCR8, DGKE, DGKH, DGKQ, DHPS, DIDO1, DIP2A, DIPK1B, DISP3, DLG4, DMAP1, DMPK, DMTF1, DMXL2, DNAAF1, DNAAF9, DNAH14, DNAI1, DNAJC25, DNAJC27, DNAL1, DND1, DNHD1, DNM1, DOCK3, DOCK5, DOK3, DOP1A, DRC4, DUS4L, DYNC1LI2, DYNC2I1, DYRK2, ECHDC2, EFHC1, EGLN2, ELK4, ELMOD3, EME1, EME2, EML3, EML5, ENDOV, ENGASE, ENO3, ENOSF1, EPG5, EPO, ERV3-1, ERVK3-1, ETAA1, EVL, EWSR1, EXOC8, EXOG, EXOSC9, EYA4, EZH1, EZHIP, FAAP20, FAM120C, FAM193A, FAM193B, FAM194C, FAM209A, FAM219B, FAM227A, FAM229A, FANK1, FAR1, FASTK, FBXO22, FBXO30, FBXO41, FBXO48, FBXW8, FCHSD1, FGF17, FGF2, FHIP1B, FIGN, FKBP11, FKBP1A, FNBP4, FOXJ3, FOXK1, FOXL2NB, FOXN4, FRA10AC1, FSD1L, FSIP2, FTCD, FYRD1, GABBR1, GABPA, GABRR2, GAD1, GALT, GARNL3, GATD1, GDF7, GDF9, GEN1, GET4, GFOD1, GFOD2, GGA1, GHRL, GIGYF1, GK5, GLB1L3, GLCCI1, GLI4, GLYCTK, GNB3, GNG5, GNMT, GNPDA2, GNPTG, GOLGA6L10, GOLGA6L9, GOLGA8A, GOLGA8B, GOLGA8H, GORAB, GPATCH2L, GPCPD1, GPD1, GPR135, GPR157, GPRIN3, GRAMD1B, GRIP2, GRIPAP1, GTF3A, GTPBP2, GUCA1B, GVQW3, HAL, HAPLN2, HAPSTR1, HDAC8, HEMK2, HIC1, HIF1AN, HMGN3, HNRNPA1L2, HNRNPH1, HOXA2, HOXA3, HOXA4, HOXA9, HOXB3, HOXB5, HOXB6, HOXB8, HOXD10, HOXD11, HOXD3, HOXD4, HOXD9, HS6ST3, HSF4, HSPA12A, HSPB9, HSPBAP1, HSPE1, HTD2, HYAL1, HYCC2, HYPK, IBA57, IDNK, IFFO1, IFT27, IGIP, IGSF9B, IKBKB, IL11RA, IL17REL, IL18BP, INO80D, INPP5E, INTS6L, IQCB1, IRF9, ISL2, ITFG2, ITGB1BP2, ITGB3BP, IVNS1ABP, JAG2, JMJD7, JMJD7-PLA2G4B, JMY, JRK, KATNIP, KCNC1, KCNC3, KCNC4, KCNIP2, KCNJ14, KCTD13, KDM7A, KHDC4, KIAA1958, KLC1, KLF12, KLHL17, KLHL29, KLHL31, KLHL42, KLK14, KMT2B, KNTC1, KRABD5, KRTCAP2, L3MBTL1, LBHD1, LENG8, LETM2, LETMD1, LGALS9, LHX4, LLGL2, LONRF2, LPCAT4, LRP8, LRRC45, LRTM2, LRTM3, LSM8, LTB4R, LTB4R2, LTO1, LUC7L, LUC7L3, LYRM4, LYSMD4, LZTS2, MAFG, MAFK, MAN2C1, MAP3K2, MAP3K21, MAP3K9, MAPK8IP3, MAPKBP1, MAT2A, MBD6, MBLAC2, MC1R, MCM8, MCOLN2, MCOLN3, MCRIP2, MCTS1, MDM4, MECP2, MED17, MEGF6, MEIS1, METAP1D, METTL22, MGME1, MGST3, MIB2, MICALL2, MID1, MIGA2, MINAR2, MINDY4, MITD1, MLLT10, MLXIPL, MMP14, MNMIP1, MNT, MNX1, MORN1, MOSMO, MPHOSPH9, MPPE1, MPV17, MRNIP, MRPL20, MRPS25, MSANTD2, MSS51, MTA1, MTAP, MTBP, MTCP1, MTERF2, MTERF4, MTMR9, MTX3, MYBL1, MYL5, MYNN, MYO18A, MYSM1, MZF1, N4BP2L2, NAB1, NABP1, NACC2, NADSYN1, NAGK, NAIP, NAPB, NAXD, NBEAL2, NBPF1, NBPF11, NBPF15, NBPF9, NDST2, NDUFA10, NDUFAF5, NDUFAF6, NDUFB4, NECAP1, NEIL1, NEIL3, NEU3, NFATC2IP, NFYB, NHLRC2, NHLRC3, NINL, NISCH, NKD1, NKTR, NME2, NOL12, NOL3, NOXA1, NPDC1, NPEPL1, NPHP1, NPHP4, NPIPB11, NPIPB15, NPIPB6, NR2C1, NR2C2, NR6A1, NRBP2, NRDE2, NUDT14, NUDT3, NUFIP2, NXF1, ODF2L, OFD1, OGA, OGDHL, OGFOD2, OGT, ONECUT2, OPRD1, OR2B6, ORC6, OSGEP, OSGIN1, OTUD3, OVGP1, OXCT2, P2RY1, P2RY11, PABIR1, PABPC1L, PABPC4L, PABPN1, PANK3, PANO1, PARP6, PASK, PAX7, PAXBP1, PCED1A, PCF11, PCMTD1, PCMTD2, PDCD6, PDIA2, PDP2, PGBD4, PGGHG, PGGT1B, PGS1, PHC3, PHEX, PHIP, PHKG1, PHKG2, PHLDA1, PHYKPL, PIF1, PIGG, PIGL, PILRA, PILRB, PIP5KL1, PITPNM3, PJVK, PKD1, PKD2, PLAC8L1, PLAG1, PLAGL1, PLCXD2, PLD4, PLEKHA1, PLEKHH1, PLEKHH2, PLGLB1, PLSCR4, PMF1, PMFBP1, PNCK, PNISR, PNKP, PNN, PNPLA7, POLG2, POLM, POLN, POLR2J3, POPDC2, POU2F1, POU4F1, PPAN, PPARGC1B, PPFIA2, PPM1A, PPM1F, PPM1K, PPOX, PPP1R12B, PPP1R13B, PPP1R3E, PPP6R2, PPWD1, PRDM11, PRDM15, PRDM6, PRKAA1, PRKAA2, PROCA1, PROM2, PRORP, PRPF38B, PRPF39, PRRT2, PRSS27, PRSS53, PSMG4, PTAR1, PTCD2, PTCH2, PTGR2, PTGR3, PTPDC1, PTPN4, PTPN6, PTPRZ1, PTRH2, PURB, PUS7L, PWWP3A, PYROXD2, QTRT1, RAB40A, RAB40AL, RABGEF1, RABGGTB, RABL2A, RABL2B, RABL6, RAD52, RALGDS, RALGPS1, RANBP17, RANBP6, RASAL2, RBAK, RBFOX3, RBM12B, RBM14-RBM4, RBM20, RBM25, RBM33, RBM4, RBM41, RBM44, RBM5, RBX1, RCOR3, RECQL4, REELD1, REV1, RGS17, RHBDD3, RHBDL1, RHOXF1, RIC3, RICTOR, RILPL1, RIMKLB, RIMS3, RLIG1, RLIM, RNASEH2B, RNF146, RNF149, RNF150, RNF166, RNF169, RNF207, RNF217, RNF32, RNPC3, RORA, RPAIN, RPAP2, RPL30, RPL36A, RPL37, RPP14, RPP30, RPS17, RPS6KL1, RSKR, RSRC2, RSRP1, RTL10, RUFY3, RUNX1T1, SACS, SALL4, SAMD4A, SAT2, SAXO6, SCAI, SCART1, SCHIP1, SCLY, SCML1, SCN1B, SCO1, SDR39U1, SEC14L5, SEC31B, SELENOO, SELENOW, SESN3, SETD4, SETD6, SFI1, SFT2D1, SGSM2, SH2B1, SH3BP2, SH3GLB2, SHANK3, SHC3, SHTN1, SIMC1, SIRT4, SIRT7, SLC10A5, SLC15A2, SLC22A31, SLC22A5, SLC25A27, SLC25A28, SLC25A29, SLC25A36, SLC25A37, SLC25A40, SLC25A45, SLC25A51, SLC44A5, SLC6A6, SMAD4, SMAD6, SMARCE1, SMCO2, SMG1, SMG9, SMYD4, SNAPC4, SNORC, SNRNP70, SNTB2, SNX15, SNX5, SOCS4, SPATA25, SPDYA, SPEG, SPG7, SPIN3, SPINK5, SPMIP1, SPOCK2, SPPL2B, SREK1, SRRM5, SRSF10, SRSF11, SRSF5, SRSF6, SS18L1, ST3GAL3, ST8SIA5, STARD4, STARD9, STEAP2, STOX2, STRADA, STRIP2, STUM, STX16, SUGP1, SUGP2, SULT4A1, SYCE1L, TAF1C, TAF1D, TAF7L, TAGLN, TAMALIN, TANGO2, TARBP1, TBC1D8, TBCE, TBCEL, TBKBP1, TBX18, TCEANC2, TCHH, TDRP, TEDC1, TEKT3, TEKTIP1, TENT4A, TET3, TEX15, TFAP2E, TFAP4, TFDP2, TIA1, TIAL1, TIGD1, TIGD7, TIMM23B, TLCD4-RWDD3, TM6SF1, TMCO6, TMEM116, TMEM120B, TMEM138, TMEM145, TMEM161B, TMEM170B, TMEM18, TMEM218, TMEM269, TMEM272, TMEM74B, TMEM88, TMOD2, TMOD4, TNFRSF13C, TNK2, TOGARAM2, TONSL, TOP3B, TPGS1, TPM2, TPRN, TRAF1, TRAF6, TRDMT1, TRIM11, TRIM17, TRIM3, TRIM41, TRIM52, TRIM66, TRIO, TRMT13, TRMU, TSEN2, TSPYL4, TSTD2, TSTD3P, TTC14, TTC21B, TTLL3, TUB, TUBA8, TUBE1, TUBG2, TUBGCP6, TYK2, TYSND1, TYW5, U2AF1, UBALD1, UBAP1L, UBE2G2, UBN2, UBXN11, UBXN7, UCP3, UHMK1, UHRF2, ULK1, UNC50, UNC5A, UNC5CL, UNKL, UPF3A, UQCR11, URM1, USH1C, USP45, USP49, UVSSA, VAMP1, VN1R1, VPS13A, VWDE, WASHC1, WBP1, WDFY2, WDR17, WDR27, WDR35, WDR45, WDR5B, WDR6, WDR62, WDR73, WDR90, WHRN, XCL1, XRCC2, XRCC3, XYLB, YJEFN3, YOD1, YTHDC2, ZAP70, ZBED5, ZBTB1, ZBTB20, ZBTB21, ZBTB25, ZBTB26, ZBTB3, ZBTB34, ZBTB37, ZBTB39, ZBTB40, ZBTB43, ZBTB47, ZBTB5, ZBTB7A, ZC3H12C, ZCCHC18, ZCCHC4, ZCCHC8, ZCCHC9, ZDBF2, ZDHHC21, ZDHHC23, ZDHHC8, ZFP62, ZFTRAF1, ZFYVE21, ZGRF1, ZHX3, ZIC3, ZIC5, ZKSCAN8, ZMAT1, ZMYM6, ZMYND19, ZNF10, ZNF107, ZNF117, ZNF121, ZNF133, ZNF138, ZNF169, ZNF175, ZNF195, ZNF202, ZNF207, ZNF223, ZNF224, ZNF24, ZNF248, ZNF251, ZNF264, ZNF266, ZNF268, ZNF275, ZNF276, ZNF280C, ZNF292, ZNF326, ZNF331, ZNF333, ZNF337, ZNF33A, ZNF33B, ZNF354B, ZNF37A, ZNF382, ZNF383, ZNF391, ZNF397, ZNF398, ZNF417, ZNF431, ZNF444, ZNF445, ZNF449, ZNF470, ZNF471, ZNF500, ZNF507, ZNF512B, ZNF514, ZNF519, ZNF529, ZNF585B, ZNF587, ZNF587B, ZNF589, ZNF594, ZNF596, ZNF605, ZNF606, ZNF611, ZNF621, ZNF652, ZNF655, ZNF692, ZNF704, ZNF709, ZNF717, ZNF721, ZNF736, ZNF738, ZNF75A, ZNF761, ZNF780A, ZNF780B, ZNF783, ZNF789, ZNF791, ZNF8, ZNF805, ZNF81, ZNF813, ZNF839, ZNF84, ZNF841, ZNF852, ZNF862, ZNF891, ZNF92, ZNG1E, ZNG1F, ZRANB2, ZSCAN30, ZSCAN9, ZSWIM6, ZXDC
